Gene lists read by software from the paper's tables and supplementary files (Rummagene). Names were converted to human gene symbols, whatever the organism studied; row order is not kept.

Genes (55): TBCK RNF115 CDC42BPA ARHGAP10 C7 ATRNL1 PCCA PIK3C2G HSDL2 DOCK4 PGAP1 SLC26A7 CFAP70 HAUS8 APBB2 MAD1L1 NEO1 TRIM37 CRIM1 CPEB3 PEX1 TYW1 MTIF2 LMLN SLC4A7 USP32 DOCK5 DOCK1 FGD6 OSBPL1A DCBLD1 SANBR NRCAM CFTR FAM135A FGFR2 MAP3K4 RALGPS1 LRP1B NUP107 FRK INTU DDX10 ASAP2 CNTLN UGGT1 CPAMD8 CASK MAPK9 INTS7 PARP8 LYST GDAP2 PREX2 NFKBIA
Column: 40104_2019_339_MOESM6_ESM.xls-specifically_in_RE-geneName
Caption: 334 DECs were co-expressed in the two physiological stages of the goat endometrium, whereas **6**  Table S5. CircRNA specifically expressed in the RE or PE. (XLS) (XLS 3082 kb)

Genes (209): SULF2 HELB ITGB4 LTBP1 HBP1 ELMOD3 PLD1 GDAP2 CEP350 CEP76 DENND4A PCM1 ANK3 DTWD2 NBEA GANC COPS4 ARHGAP5 MTM1 KDM4B TPR KIAA0825 COP1 MBTPS1 RFC1 ZDHHC3 ZFYVE16 TNKS2 GOSR2 MAN2A1 ZRANB3 WDR7 VPS35 KIF13A GPRC5A NCOR1 AHSA1 AP5M1 ZNF527 PPP1R42 SLCO5A1 PTPRT NEK7 FBXL4 EP300 CAPRIN1 HELLS CPSF3 MED17 MYO9A PCNX1 JADE3 EML1 KIF1B ERAP1 DOCK1 IARS1 ARHGAP28 TBC1D19 FBH1 ERMARD MPDZ KATNAL1 RABEPK MYH11 STAU2 PPARGC1B ZNF451 NOL4 RANBP9 MFSD1 ITSN1 KPNA4 CENPC SIPA1L1 SUPT16H COMMD10 PUM2 RPS6KA5 BIVM VPS50 EPSTI1 CEP112 PPFIA1 CUL7 NAALADL2 CACHD1 BNIP2 TRIM21 ATP10D TNKS UBR5 UCHL5 RMDN2 PAPOLA TRPC3 SART3 DNAI4 MAP3K4 KIFAP3 MAP9 ARHGAP6 MLF2 WDR11 STARD13 PPP2R3A RALBP1 NSD1 BICC1 PRKD3 PTPN13 NUP160 ERICH6 CEP170 MITF ADAMTS19 ZNF532 KLC1 MTR GALNT2 OSBPL1A CNTLN PUM1 NPEPPS RNF145 JMJD1C ORC2 RIC1 TANGO6 UBR1 LIPA WRN PHF20 ABHD10 KANSL1L TUBD1 UBA6 MICAL3 CHD2 KIAA1217 RYK GPM6A NBAS MGAT5 TRIM24 TGFBR3 TRPS1 RHOBTB3 AFG2A DMTF1 BICRAL DYNC2H1 ANKHD1 CEP70 CDK14 INTS10 PRPF18 SEC24A NAA50 HERC1 DDX21 GIGYF2 RGL1 APPL2 MARCHF6 HEATR1 CFAP36 SMC6 MIPOL1 MCM3AP PIK3CA AMBRA1 ZKSCAN5 LTN1 ADGRB3 SMCHD1 LRIG2 LDAF1 GOLM2 PMS2 CUTC XPO4 IMPG2 MERTK BTBD10 CCDC175 TTC7A QSER1 MAP4K4 LRP6 NBN YBX3 PTPRG UVRAG UTP6 TBC1D12 BCAT1 CPAMD8 UBR3 SMARCA1 HIPK3 TIAM1 EGFR CEP128 FNIP1 ST7L INTS9 TMEM232 RBMS2
Column: 40104_2019_339_MOESM6_ESM.xls-specifically_in_PE-geneName
Caption: 334 DECs were co-expressed in the two physiological stages of the goat endometrium, whereas **6**  Table S5. CircRNA specifically expressed in the RE or PE. (XLS) (XLS 3082 kb)

Genes (236): WDR11 TRIM21 SART3 CPEB3 C7 KIF1B PGAP1 NAA50 TRIM24 PEX1 ADAMTS19 FGD6 FNIP1 PIK3CA TGFBR3 EP300 PLA2G4A MTIF2 PMS2 DSP HELB BCAT1 PPARGC1B ATP10D RANBP9 NRCAM MED17 FBN2 RBMS2 UNC13B DOCK1 AP5M1 TMEM232 HSDL2 ACSL5 FBXL4 PPP2R3A GOSR2 MAP4K4 MFSD1 MTR MAN2A1 MLF2 CEP112 MET SLCO5A1 DCBLD1 HIPK3 TRPC3 IARS1 LRIG2 AHSA1 IL1R1 ELMOD3 CEP76 CFTR KIF13A INTS10 SEC24A CUL7 ZNF527 TUBD1 BNIP2 ARHGAP6 DOCK5 MTM1 ANK3 PANK1 NPEPPS GPRC5A CPSF3 CEP350 INTS7 NBN MAP9 LTBP1 PPFIA1 OGDH GIGYF2 CHD2 PTPRG PRPF18 NAALADL2 TIAM1 ST7L TRPS1 BIVM TNKS2 ORC2 PUM1 FRK CEP135 NFKBIA HEATR1 RNF145 CAPRIN1 RFC1 AMBRA1 RNF115 SLC26A7 HSD17B4 ITSN1 LRP1B LMLN RALBP1 PCCA RIC1 DDX10 WRN UBR3 TBC1D19 PCM1 RMDN2 STAU2 CDK14 SLC2A12 DOCK4 PRKD3 ERAP1 EML1 MAP3K4 DENND4A HERC1 SMARCA1 PLD1 ZFYVE16 DDX21 AFG2A TPR KDM4B ZKSCAN5 PUM2 RGL1 COPS4 RYK MCM3AP RPS6KA5 ZNF451 KATNAL1 NCOR1 BICC1 ARHGAP10 NEK7 RABEPK CEP170 LIPA KPNA4 GALNT2 NBEA COMMD10 NUP160 CENPC IMPG2 COP1 ITGB4 JADE3 CNTLN TNKS SUPT16H SRR ARHGAP28 PAPOLA ZNF532 CEP128 PARP8 MYO9A LRP6 SLC12A2 ASAP2 MAD1L1 MGAT5 KIFAP3 ADGRB3 SMC6 NOL4 PREX2 UBR1 MAPK9 NUP107 JMJD1C CACHD1 VPS35 SLC20A2 SIPA1L1 HAUS8 PARP12 MERTK TANGO6 COG7 CMBL UGGT1 USP32 ATRNL1 TYW1 ALDH18A1 PIK3C2G GPM6A ERMARD RHOBTB3 BTBD10 LDAF1 SLC4A7 NEO1 YBX3 ST6GALNAC3 NSD1 LYST APBB2 XPO4 CUTC RALGPS1 CPAMD8 TRIM37 OSBPL1A UVRAG ZDHHC3 MARCHF6 PCNX1 ABHD10 SMCHD1 GOLM2 CRIM1 KLC1 UBR5 MYH11 GANC MITF LAMB1 APPL2 HBP1 UCHL5 TBC1D12 TTC7A UTP6 PTPRT MBTPS1
Column: 40104_2019_339_MOESM7_ESM.xls-Sheet1-symbol
Caption: genes of the 344 DECs (hg-DECs) were annotated to 850 GO terms (Additional file **7**)  Table S6. Enrichment analysis of hgDEC. (XLS) (XLS 420 kb)

Genes (282): LRIG2 DSP MYH11 OGDH MTR MAP4K4 NCOR1 KLC1 SMCHD1 QSER1 VPS35 LTBP1 ZKSCAN5 KIAA1217 PTPRT TIAM1 PEX1 SRR MARCHF6 PGAP1 RBMS2 MAD1L1 NEK7 DMTF1 RABEPK FBXL4 MERTK ACSL5 ZDHHC3 NUP107 DYNC2H1 MBTPS1 SEC24A PPP2R3A LYST KDM4B ADGRB3 UVRAG RIC1 ALDH18A1 TBC1D12 TNKS TRIM21 CHD2 MLF2 PCNX1 DNAI4 EP300 TRIM37 CDC42BPA DOCK1 PLA2G4A AMBRA1 COPS4 MYO9A CFTR MCM3AP INTS10 FGD6 IL1R1 GPRC5A NPEPPS RNF115 KATNAL1 HBP1 GPM6A DTWD2 PARP8 C7 JADE3 UNC13B TANGO6 UBR1 FBN2 ORC2 ARHGAP28 TBC1D19 LTN1 MPDZ PCCA NEO1 WRN BIVM INTU CUTC PRPF18 CPEB3 SLC4A7 ANKHD1 RPS6KA5 DCBLD1 NBAS TNKS2 ARID5B GIGYF2 MED17 OSBPL1A INTS9 ANK3 MAP9 SANBR ZNF527 MFSD1 RGL1 ASAP2 ARHGAP10 COP1 KANSL1L EML1 LRP6 PREX2 UGGT1 NAALADL2 UCHL5 SLC2A12 RMDN2 ATRNL1 MICAL3 DOCK5 TBCK HELB CEP350 PTPN13 ARHGAP6 TGFBR3 AHSA1 EGFR CFAP36 STARD13 CEP76 PRKD3 TTC7A RALBP1 MTM1 MITF FRK ERMARD GALNT2 SLC26A7 CEP128 RYK UBA6 SMC6 DOCK4 INTS7 SMARCA1 IARS1 SLC12A2 MIPOL1 SLCO5A1 RANBP9 USP32 HIPK3 MET KIF1B PTPRG HAUS8 PAPOLA NAA50 CEP135 ELMOD3 HEATR1 APBB2 ST7L CPSF3 PMS2 ST6GALNAC3 UBR3 PHF20 LIPA SIPA1L1 PIK3R3 CUL7 UBR5 KPNA4 APPL2 CDK14 BNIP2 CFAP70 CMBL GOSR2 TRIM24 PPARGC1B MAN2A1 NRCAM RALGPS1 JMJD1C PUM1 CNTLN XPO4 KIF13A HSD17B4 ARHGAP5 GANC PLD1 CRIM1 TUBD1 ADAMTS19 MGAT5 TRPS1 ATP10D HERC1 GOLM2 CAPRIN1 EPSTI1 LDAF1 PCM1 ZRANB3 ERICH6 TRPC3 BICRAL FBH1 DDX10 RFC1 UTP6 SLC20A2 CEP70 LMLN NFKBIA DDX21 ABHD10 CEP112 CCDC175 SART3 CENPC GDAP2 FNIP1 IMPG2 TPR ZNF451 WDR11 HELLS BICC1 VPS50 MAPK9 MTCL1 PANK1 SUPT16H BCAT1 AFG2A YBX3 PIK3C2G LRP1B WDR7 FAM135A PPP1R42 KIFAP3 ZFYVE16 ERAP1 CEP170 PARP12 NBEA CASK SULF2 AP5M1 CACHD1 BTBD10 STAU2 PIK3CA MAP3K4 TYW1 NUP160 ZNF532 TMEM232 RHOBTB3 ITGB4 FGFR2 NOL4 ITSN1 CPAMD8 DENND4A MTIF2 LAMB1 RNF145 KIAA0825 NSD1 HSDL2 PPFIA1 COG7 COMMD10 NBN PUM2
Column: 40104_2019_339_MOESM5_ESM.xls-Sheet2-geneName
Caption: levels, the DECs between the PE and RE were considered significant when P < 0.0**5**  Table S4. Differential expressed circRNA between receptive and pre-receptive endometrium. (XLS) (XLS 1658 kb)

Paper: PMC6482587
